Paper: PMC9876612
Gene lists read by software from the paper's tables and supplementary files (Rummagene). Names were converted to human gene symbols, whatever the organism studied; row order is not kept.

Column: NIHMS1861170-supplement-6.xlsx-B_IGF1_vs_Chr21_proteins-Target; NIHMS1861170-supplement-6.xlsx-C_IGFBP3_vs_Chr21_proteins-Target; NIHMS1861170-supplement-6.xlsx-D_IGFALS_vs_Chr21_proteins-Target; NIHMS1861170-supplement-6.xlsx-E_IGFBP2_vs_Chr21_proteins-Target; NIHMS1861170-supplement-6.xlsx-F_NfL_vs_Chr21_proteins-Target; and 4 more
Caption: which are significantly more abundant in the plasma of individuals with DS (Figure 4A; **Table S5**)
Genes (25): CBR1, ICOSLG, CBS, MRAP, AGTPBP1, TFF3, TIAM1, HSPA13, ADAMTS5, DSCAM, ITSN1, FAM3B, BACH1, PDE9A, COL4A5, HEMK2, ETS2, SOD1, HMGN1, JAM2, PDXK, LRRC3, TFF1, SUMO3, NCAM2

Column: NIHMS1861170-supplement-5.xlsx-A_Immune_markers_T21vs_D21-Analyte; NIHMS1861170-supplement-5.xlsx-B_IGF1_2952_75_vs_MSD-uniqueID; NIHMS1861170-supplement-5.xlsx-C_IGFBP3_2571_12_vs_MSD-uniqueID; NIHMS1861170-supplement-5.xlsx-D_IGFALS_6605_17_vs_MSD-uniqueID; NIHMS1861170-supplement-5.xlsx-E_IGFBP2_8469_41_vs_MSD-uniqueID; and 4 more
Caption: identified 20 inflammatory markers significantly elevated and 12 significantly decreased in DS (Figure S3A; **Table S4**)
Genes (30): IFNL1, IL6, CRP, IFNG, TSLP, IL17B, IL5, IL4, CCL2, TNF, LTA, CXCL10, VEGFD, IL17D, IL7, CCL13, IL22, IL17C, ICAM1, IL31, IL17A, IFNB1, CCL17, IL3, IL15, IL13, IL27, IL10, IL9, IL2
